Paper: PMC5400654
Source: Rummagene, which extracts columns of genes from supplementary tables. Genes are given as human symbols even where the study used another organism, and not in the table's order.

Column: oncotarget-08-22145.nxml--Biomarker
Caption: cancer stem cells (CSCs) are present in HCC, and perhaps all types of tumors [**1**]  Putative biomarkers of liver CSCsABCG2AFPALDH1CD13CD24CD44CD90CD133CK19DCLK1DLK1EpCAMKIAA1114Lin28BOV6SALL4TLR4
Genes (13): PROM1, KRT19, SALL4, CD44, CD24, AFP, TLR4, ANPEP, DLK1, DCLK1, ABCG2, ALDH1A1, THY1
